Source: Rummagene, which extracts columns of genes from supplementary tables. Genes are given as human symbols even where the study used another organism, and not in the table's order.

Genes (14): VSX2 PRDM1 RHO NRL ASCL1 OLIG2 CRX PHLDA1 OTX2 PDE6H IGF1R RXRG MKI67 NR2E3
Column: iovs-63-12-9_s004.xlsx-Sheet1-Antibodies
Caption: with DAPI, washed, and mounted. Primary antibodies used in this study are available in **Supplementary Table S3**  Supplement 4

Paper: PMC9645368
